Paper: PMC12222647
Gene lists read by software from the paper's tables and supplementary files (Rummagene). Names were converted to human gene symbols, whatever the organism studied; row order is not kept.

Column: 41467_2025_61063_MOESM6_ESM.xlsx-Figure_3b-Figure_3b
Genes (125): ACSS3, ADGRL3, AGMO, AHR, ANKMY2, ANO5, ANXA1, ARHGEF35, ARHGEF5, ARL4A, ATP2B1, ATXN7L3B, BBS10, BTG3, BZW2, C1orf53, C21orf91, CACNA2D1, CALCRL, CAPS2, CCDC102B, CCDC59, CCDC74A, CCNG1, CD36, CDC73, CENPC, CEP290, CFH, CHMP4C, CLEC4E, COBLL1, COL3A1, COXFA4, CSRP2, CTAGE4, CXADR, DCN, DENND1B, DSEL, DUSP6, ETV1, FAM171B, FAM86B1, FAM90A1, FANCF, FIGN, FSIP2, GALNT3, GALNT4, GAS2, GLCCI1, GLIPR1, GLIPR1L2, GLRX2, GNAI1, GRB14, GULP1, HDAC9, HGF, HLA-DRB1, HLA-DRB5, HSPA13, ICA1, IKZF2, ITGAV, ITGB8, KCNT2, KITLG, KRR1, LUM, MAT2B, MEOX2, METTL25, MSR1, MZT2A, NAP1L1, NAV3, NCOA4, NEK7, NRIP1, NUDCD2, OSBPL8, PABPC4L, PAWR, PCDH18, PHF14, PHLDA1, PLA2G4A, POC1B, PPP1R12A, PTPRC, RASSF9, RGS1, RGS18, RGS2, RO60, SAMSN1, SCIN, SEMA3C, SNX13, SNX16, SPAG16, SULT1B1, SVIP, SYT15, TCAF1, TFPI, TIMM23, TMEM106B, TMTC3, TMX3, TPK1, TSPAN13, TTC21B, TUSC3, TWIST1, UBA6, UCHL5, USP25, VWA5A, YTHDC1, ZBTB41, ZC3H15, ZDHHC17

Column: 41467_2025_61063_MOESM6_ESM.xlsx-Figure_3b-Unnamed_4
Genes (36): ARAP2, ATP2B1, BTG3, C21orf91, CALCRL, CCNG1, CDKN2A, CDKN2B, COL3A1, CXADR, DCN, DUSP6, FAM171B, FSIP2, GALNT4, GULP1, HSPA13, ITGAV, KITLG, KLHL9, LUM, MAT2B, MSR1, MTAP, NOVA1, NRIP1, NUDCD2, POC1B, PRKD1, RBM11, SAMSN1, TDRD3, TFPI, TUSC3, USP25, ZC3H15
